Paper: PMC11282599
Source: Rummagene, which extracts columns of genes from supplementary tables. Genes are given as human symbols even where the study used another organism, and not in the table's order.

Column: 12863_2024_1254_MOESM5_ESM.xlsx-Vitiligo_risk_alleles-Supplementary_Table_01_Details_of_vitiligo-associated_risk_alleles_retrived_from_NHGRI-EBI_GWAS_Catalog
Genes (54): AFMID, ARID5B, ATP8B1, BACH2, C1QTNF6, CASP7, CBFA2T3, CD44, CD80, CDH13, CLNK, COL19A1, CPVL, CTLA4, FADS2, FASLG, FLI1, FOXP1, GZMB, HLA-A, HUNK, IFIH1, IKZF4, IL1RAPL1, IL2RA, IRF4, KCNK12, LPP, MC1R, MICAL2, NEK6, PARP12, PPARGC1B, PPFIA3, PPP2R5C, PPP3CA, PPP4R3B, PTPN1, PTPN22, PTPRC, RERE, SERPINB9, SH2B3, SLA, SMOC2, STAT4, TICAM1, TNFRSF11A, TNFSF11, TOB2, TYR, UBASH3A, UBE2E2, ZMIZ1

Column: 12863_2024_1254_MOESM5_ESM.xlsx-Vitiligo_risk_alleles-Unnamed_13; 12863_2024_1254_MOESM5_ESM.xlsx-Vitiligo_risk_alleles-Unnamed_16
Genes (54): ARID5B, ATP8B1, ATXN2, BACH2, C1QTNF6, CASP7, CBFA2T3, CDH13, COL19A1, CPVL, DEF8, FANCA, FARP2, FLI1, FOXP1, GZMB, HERC2, HUNK, IKZF4, IL1RAPL1, IL2RA, IRF4, LPP, MICAL2, MSH2, NEK6, PARP12, PLCB3, PPARGC1B, PPFIA3, PPP2R5C, PPP3CA, PTPN22, PTPRC, RAB5C, RALY, RERE, RNASET2, RPGRIP1L, SLC1A2, SLC29A3, SLC44A4, SMOC2, SPMIP7, STAT4, SYNGR2, TEF, TG, TICAM1, TNFRSF11A, TYR, UBASH3A, UBE2E2, ZMIZ1

Column: 12863_2024_1254_MOESM5_ESM.xlsx-Vitiligo_risk_alleles-Unnamed_14
Genes (14): CD80, CLNK, CTLA4, FAP, FASLG, FBXO45, GAGE1, HLA-DRB1, MAPK1IP1L, RHOH, SERPINB9, SUOX, TICAM1, ZC3H7B
